Paper: PMC6856753
Gene lists read by software from the paper's tables and supplementary files (Rummagene). Names were converted to human gene symbols, whatever the organism studied; row order is not kept.

Column: jcav10p6298s2.xlsx-Table_S2-Table_S2_Illustrated_the_multivariable_survival_analysis_results_of_these_prognostic_miRNAs_targeted_genes
Caption: Supplementary tables  Click here for additional data file
Genes (134): ABHD17C ABRACL ACTB ADAM17 ADD3 ADSS2 AFAP1 ANGPT2 ANKRD28 AP1G1 AREL1 ARF6 ARL6IP5 ATP5F1C BLMH BNIP3 C5orf24 C8orf33 CBFB CBX4 CD164 CEP19 CLINT1 CNBP CTNNBIP1 CTTN CYGB DDC DDIT4 DDT DDX39B DENND10 DLC1 DUSP6 EIF5A2 ERG FLI1 FOXC1 FSCN1 FZD7 GDE1 GOLM1 GXYLT1 HNRNPA2B1 HSPA5 ID1 ILRUN IRF2BP2 IRS1 ITGB8 IVNS1ABP KCTD15 KIF21A KLF5 KLHL15 KPNA2 LAMC1 LINGO2 LIPA LRP6 LRRC2 MAP3K3 MARCKS MDM2 MEMO1 MEST MFAP3 MLEC MOB1B MTA3 MTCH1 MYLIP MYO5A MYO6 MYRF NEDD9 NEURL1B NHLRC3 NIN NPM1 NRAS NUFIP2 NUP62 OCRL PAPOLG PARP8 PCDH11X PDGFD PHACTR2 PHF13 PLAGL2 PPP2R5E PPP3CA PRDM2 PSAT1 PTP4A2 QSER1 RAC1 RAD23B RBM41 RNF41 RPS6KB1 RREB1 RTKN SERINC5 SERPINE1 SGK1 SHISA9 SMAD3 SMAD5 SRGAP1 TENM3 TGFBR2 TIRAP TMEM127 TMEM9B TP53INP1 TPM3 TSR1 TWIST1 UBE2Z UBR7 VGLL4 YY1 ZBTB18 ZBTB37 ZBTB47 ZFP36L1 ZFYVE9 ZMAT3 ZNF281 ZNF445 ZNF606 ZNF644
